Gene lists read by software from the paper's tables and supplementary files (Rummagene). Names were converted to human gene symbols, whatever the organism studied; row order is not kept.

Genes (7): CLSTN2 CTU2 MYOZ3 NCS1 RP1 RP2 SNRNP27
Column: pone.0281854.s001.xls-Table_S1-Table_S1_Sequencing_statistics_of_different_soil_samples_for_fungi_and_bacteria
Caption: 98,001 per sample, ranging from 70,872 to 123,146, and three singletons were finally removed (**S1 Table**)  Sequencing statistics of different soil and rhizosphere samples for fungi and bacteria.A) Amount of sequences that can be matched to both the forward and reverse primers. (B, C and D) Number of sequences after removing, denoising and splicing. (E and F) Number of sequences which the chimeras and singletons were removed.(XLS)  Click here for additional data file

Paper: PMC9943001
